Paper: PMC10937393 (part 1 of 3)
Source: Rummagene, which extracts columns of genes from supplementary tables. Genes are given as human symbols even where the study used another organism, and not in the table's order.

Column: 41588_2024_1653_MOESM5_ESM.xlsx-3-Sample_used_in_HDvsCTRL_comparison
Genes (5): HDAC2, HDAC3, HDAC4, HDAC5, HDAC6

Column: 41588_2024_1653_MOESM5_ESM.xlsx-19-Symbols
Genes (827): AASS, ABAT, ABCB10, ABCB6, ABI1, ACACB, ACADL, ACCS, ACLY, ACSL6, ACTB, ACTG1, ACVR2A, ACVR2B, ADCY1, ADCY8, ADGRL2, ADIPOR2, AGAP3, AGPAT4, AHCTF1, AKAP19, ALDOC, ALKBH5, ALPK3, ALS2CL, AMER2, AMZ2, ANKRD13D, ANKRD29, ANLN, ANO3, APLP2, APOLD1, ARAP1, ARFGEF3, ARHGAP28, ARID4A, ARID5B, ARL4C, ARMC3, ARMCX5, ARPIN, ASPRV1, ASS1, ATF1, ATL1, ATP1A1, ATP1A3, ATP1B1, ATP2B1, ATP5F1A, ATP5F1B, ATP5MC1, ATP6V0E2, ATP6V1A, ATXN3, ATXN7L3B, AUP1, B3GALT5, B4GAT1, BACE2, BAHCC1, BAIAP2, BANF1, BAZ1A, BAZ2B, BCAN, BCAT1, BCAT2, BCHE, BCOR, BEND4, BIN1, BMP1, BPHL, BRAT1, BRINP1, BSG, BTBD3, BTN3A1, C11orf87, C14orf93, C20orf96, C3orf62, C7orf57, C8orf33, CADM2, CADPS, CALCB, CALN1, CALR, CAMK1G, CAND2, CAPN2, CARMIL1, CBLB, CBX4, CC2D1B, CCDC138, CCDC169, CCDC178, CCDC18, CCDC181, CCDC191, CCDC38, CCDC62, CCDC81, CCKAR, CCNA2, CCNB1IP1, CCND2, CCP110, CCSER1, CDCA8, CDH20, CDK12, CDK18, CDKN1A, CEACAM19, CELF3, CELSR3, CENPC, CENPT, CEP104, CEP126, CEP290, CEP350, CERS5, CFAP161, CFAP221, CFAP44, CFAP53, CFAP92, CFLAR, CHCHD2, CHD1, CHD9, CHGB, CHKA, CHMP2A, CHPF, CHRM2, CHRNA3, CHST1, CIMAP3, CKB, CLEC14A, CLK1, CLN3, CLTC, CLUH, CNGB1, CNTN1, CNTNAP4, COL12A1, COLGALT1, COMMD2, COPG1, COQ7, COX6B1, CPAP, CPED1, CRELD1, CRH, CRYZ, CRYZL1, CTBP1, CTC1, CTNNA1, CTNNA3, CUL7, CWF19L2, CYB5R3, DARS1, DAZAP1, DCBLD2, DDX56, DDX60L, DENND4A, DFFA, DGKA, DGKB, DGKG, DGKH, DGKK, DHX34, DIPK1A, DISC1, DIXDC1, DKK3, DNA2, DNAI7, DNAJB2, DNASE2, DOCK5, DONSON, DPYSL3, DRC3, DRC4, DSE, DTD1, DYNC2H1, DYNLRB2, DYNLT5, E2F5, ECH1, EDIL3, EDNRB, EEF1D, EFCAB14, EFHD2, EGFLAM, EIF4A2, EMC7, EML6, ENO3, EP300, EPHA3, EPHB6, ESYT3, ETFB, EXD2, EZH1, FADS1, FAM171A2, FAM229A, FAM234B, FAM3C, FAM43B, FAM78B, FBXW10, FCHO1, FER, FEZ1, FGF12, FGF17, FKBP1A, FKBP4, FLYWCH2, FNBP1L, FNDC10, FOXO1, FRRS1, FXR1, FZD4, GAB1, GAB2, GABARAPL2, GABRG3, GALNT16, GALNT18, GALNT2, GAPDH, GBX2, GDF10, GEMIN2, GET3, GET4, GFOD1, GFPT2, GGCX, GHDC, GKAP1, GLRA1, GNA11, GNB1L, GNG4, GNL3L, GOLGA7B, GOT1, GPATCH2, GPC1, GPCPD1, GPR143, GPR162, GPR75-ASB3, GPR88, GRB14, GRID2, GRINA, GRIP2, GSDME, GTF2H2C, GUSB, GYG2, H1-1, H1-3, H2AC17, H2BC18, HACL1, HAUS6, HCCS, HCN1, HDAC4, HDAC9, HDDC2, HDGF, HEBP2, HELLS, HELZ, HEY1, HIBCH, HIP1R, HIVEP3, HLA-F, HMGB3, HMGXB3, HNRNPA2B1, HNRNPH1, HNRNPH3, HNRNPUL1, HP1BP3, HPSE, HS6ST1, HSD11B1, HSD17B12, HSF4, HSPB1, HYOU1, IDH3A, IFI27L2, IKBIP, IKZF5, IL34, INTS14, INTS15, INTS8, IPO9, IRF3, IRS4, IST1, ITFG1, ITGA2, ITGA8, ITSN2, JAM3, JMJD1C, JMJD6, JUND, KALRN, KANK4, KAZN, KCNA2, KCNK10, KCNMB2, KCNN3, KCNT2, KCTD18, KDM2A, KDR, KHDRBS3, KIAA0930, KIAA1328, KIAA1549, KIF14, KIF18B, KIFBP, KIT, KIZ, KMT2C, KMT2E, KNDC1, KPTN, KRABD4, KSR1, L3MBTL1, L3MBTL3, LANCL1, LARS2, LATS1, LDHA, LDHB, LHFPL3, LIPJ, LMAN2L, LMBR1L, LMNB1, LPGAT1, LPL, LRRC14, LRRC14B, LRRC32, LRRC37B, LRRC73, LRRIQ1, LSM14A, LYPD6B, LYPLA2, MACROD2, MAGED1, MAGED2, MAGEE1, MALSU1, MAN1B1, MAP3K12, MAP4K5, MAPK4, MAPK8IP2, MARCHF3, MARCHF4, MARK3, MAST1, MBTPS2, MDH1, MDH2, MECP2, MED13, MED23, MERTK, METTL14, MGA, MGARP, MGRN1, MICAL3, MID1, MIDEAS, MITD1, MKNK2, MLLT1, MLLT10, MLLT3, MLLT6, MLXIPL, MOGAT1, MORC3, MPDZ, MPHOSPH8, MPP7, MRPL38, MRPL54, MRPS5, MRPS6, MSL2, MT2A, MTF1, MTHFD1L, MXD4, MXI1, MXRA7, MYH9, MYL12B, MYO16, MYO7A, N4BP1, NAA16, NABP1, NAGLU, NAXD, NCALD, NCAM2, NCAN, NCAPD3, NCDN, NCEH1, NDRG1, NDRG4, NDUFB9, NECAB1, NECAP1, NEFH, NEUROD4, NFAM1, NFATC2IP, NFE2L2, NFKB2, NGRN, NHSL1, NLN, NMBR, NOA1, NOL6, NPAS4, NPR3, NPRL3, NR3C1, NRSN2, NUDT16L1, NUP88, NYNRIN, ODAD2, ODAD3, OGDH, OLFM1, OPRD1, OSTM1, OTUD3, OTUD4, OXA1L, PAN2, PANK2, PAPOLA, PARD6A, PARM1, PCDH18, PCDH9, PCID2, PDE10A, PDE7B, PDE9A, PDGFRB, PDS5A, PECR, PEDS1, PFKP, PGK1, PHF1, PHF21A, PHF3, PHOSPHO1, PIGO, PIGP, PIGT, PIM2, PIP4P1, PITPNA, PKDCC, PKIB, PKM, PKP2, PLD3, PLD6, PLEKHA1, PLK2, PLOD1, PLOD3, PLXNA2, PNCK, PNISR, PNMA3, PNOC, PNPLA6, PNPLA7, PNPO, PNPT1, POLD1, PPM1J, PPP1R17, PPP2R1B, PRDM7, PREP, PREPL, PRIM1, PRKACA, PRKCA, PROCA1, PRPF31, PSKH1, PSMD2, PSMD6, PTDSS2, PTGDR, PTOV1, PXDNL, PYM1, QSER1, R3HDM2, RAB24, RAB37, RABL2B, RAD54L, RANBP2, RAPGEF3, RASD1, RASD2, RASGRF1, RASGRF2, RASSF5, RBBP6, RBFOX1, RBFOX2, RBM14, RBM3, RCAN3, RCC2, REC8, RECQL4, RELA, RELN, RESF1, RFX7, RGPD5, RGPD8, RGS7BP, RHBDL1, RIF1, RMND5B, RNASEH1, RNASEH2C, RNF130, RNF145, RNF182, RNF208, ROBO2, ROCK1, RORC, RPAIN, RPAP2, RPRD2, RRS1, RSAD1, RSKR, RSRP1, RTF1, RUSC1, RXRB, SAFB2, SATB1, SATL1, SCFD2, SCG2, SCG3, SCN1B, SDC3, SEC11C, SEC31A, SEC31B, SEMA4A, SETD2, SFRP4, SGCD, SGCZ, SGTB, SH3BGRL3, SH3GLB1, SH3PXD2A, SHCBP1, SHPRH, SIAH1, SIRT1, SKI, SLC1A5, SLC1A6, SLC22A3, SLC24A3, SLC25A28, SLC25A30, SLC25A32, SLC27A1, SLC35B1, SLC35B2, SLC35F1, SLC35F2, SLC35F4, SLC39A3, SLC44A5, SLC4A8, SLC5A3, SLC66A2, SLC6A15, SLC6A17, SLC7A2, SMAD5, SMARCD3, SMC5, SMG5, SMIM10L2B, SMPD4, SMYD5, SNAP23, SNAPC4, SNRPA, SNX12, SNX29, SOS1, SP1, SPAG5, SPATA6L, SPECC1L, SPICE1, SPIDR, SRA1, SREBF1, SRPK1, SRRT, SSR2, SSR3, ST3GAL6, ST8SIA2, ST8SIA6, STARD10, STARD5, STAT2, STMN2, STMN3, STX17, STXBP4, SUGCT, SUPT20H, SYT12, TAB2, TASP1, TBC1D22B, TET3, TFB1M, TGFB3, THBS1, THOC7, THOP1, THRA, THSD7A, THTPA, TIMM23B, TK2, TMBIM6, TMEM132A, TMEM145, TMEM255A, TMEM63A, TMSB4X, TMT1A, TMTC2, TNFRSF11B, TNFRSF21, TOM1L1, TOMM20, TOPORS, TP53INP1, TPM2, TPRA1, TRA2A, TRANK1, TRAPPC14, TRHDE, TRPM3, TRPM7, TRRAP, TSHZ1, TSHZ3, TSPAN14, TSPAN17, TSPOAP1, TTC3, TTPAL, TUBA8, TUG1, TUT4, TXNIP, TYRO3, U2AF2, UBASH3B, UBP1, UBR1, UBR2, UBR5, UBXN7, UGGT2, UGT3A1, UPF1, UQCC4, UQCRQ, USE1, USP34, USP44, USP6NL, UTP20, UTRN, UXT, VANGL2, VARS2, VDAC1, VPS11, VWA3A, WAC, WASF2, WDR12, WDR46, WDR5B, WSCD2, XK, XPNPEP1, XPO1, XRCC4, XRCC6, XRN1, YARS2, YES1, YLPM1, YRDC, YTHDF1, YWHAB, ZBED6, ZBTB46, ZBTB8B, ZC3H14, ZCCHC14, ZCCHC8, ZDHHC14, ZFC3H1, ZFP41, ZMYM5, ZMYND8, ZNF10, ZNF217, ZNF221, ZNF253, ZNF263, ZNF347, ZNF410, ZNF415, ZNF431, ZNF449, ZNF493, ZNF506, ZNF518B, ZNF519, ZNF550, ZNF551, ZNF595, ZNF596, ZNF638, ZNF675, ZNF684, ZNF692, ZNF695, ZNF704, ZNF706, ZNF732, ZNF765, ZNF771, ZNF814, ZNF83, ZNF852, ZNF879, ZNF99, ZSCAN26, ZSCAN30

Column: 41588_2024_1653_MOESM5_ESM.xlsx-20-Symbols
Genes (1406): AAGAB, AAK1, AASS, ABCB1, ABCB6, ABCD4, ABHD4, ABI1, ABI3BP, ABLIM3, ACAP3, ACBD3, ACE, ACER2, ACOT2, ACOX3, ACSL3, ACSL6, ACTB, ACTR2, ADAM19, ADAM32, ADAMTS5, ADAR, ADRA2C, ADSS2, AFG2B, AGAP3, AGL, AGPAT4, AGTPBP1, AIFM1, AIMP2, AIRIM, AKAP19, AKAP3, AKNA, AKT2, ALAD, ALDOC, ALG5, ALPK3, ANKRD13D, ANKRD46, ANKRD53, ANLN, ANO3, ANO5, ANOS1, AOX1, AP1S2, AP2S1, AP3B2, AP3M2, APBB2, APLP2, APOB, APP, ARAP1, ARFGEF2, ARHGAP21, ARHGAP23, ARHGEF17, ARHGEF4, ARHGEF7, ARL4C, ARMC1, ARMC3, ARMCX5, ARRB2, ASIC1, ASIC2, ASIC4, ASPDH, ASPRV1, ATAD1, ATG16L2, ATL1, ATN1, ATP13A3, ATP1A1, ATP1B1, ATP2B1, ATP5F1A, ATP5F1B, ATP5F1C, ATP5MC3, ATP5MG, ATP5MJ, ATP5MK, ATP5PB, ATP5PF, ATP5PO, ATP6V1A, ATP6V1C1, ATP6V1E1, ATP6V1F, ATP6V1H, ATP8B1, ATPAF1, ATXN2, ATXN7, ATXN7L1, ATXN7L2, AZI2, BAG1, BAHCC1, BAIAP2, BANF1, BAZ2A, BBS1, BCAN, BCAR1, BCAT1, BCOR, BEND6, BEX2, BEX3, BEX5, BLVRA, BMP1, BMP2, BMPR1B, BOP1, BPNT2, BRD4, BRPF3, BSDC1, BTBD2, BTG1, BZW2, C19orf47, C1QL2, C1QTNF7, C1orf122, C20orf203, C4orf33, C5orf63, CA2, CAAP1, CABCOCO1, CABLES1, CACHD1, CADM2, CALCOCO1, CAMK1, CAMK2A, CANX, CAPN5, CASK, CASTOR2, CBFA2T2, CBLL1, CBX3, CCDC137, CCDC169, CCDC177, CCDC184, CCDC47, CCDC91, CCN2, CCNA2, CCNG2, CCT2, CCT6B, CD55, CD99L2, CDCA7, CDH6, CDK12, CDK18, CDS1, CEACAM19, CEBPD, CELF4, CELF5, CELF6, CENPC, CENPE, CENPL, CEP120, CEP126, CEP41, CEP89, CEP95, CERS5, CERT1, CFAP100, CFAP20DC, CFAP251, CFAP263, CFAP44, CFAP47, CFAP53, CGN, CHCHD2, CHD3, CHD4, CHIC1, CHKA, CHM, CHP1, CHRD, CHST1, CHST15, CHURC1, CISD1, CISD2, CISD3, CITED2, CIZ1, CKAP5, CKB, CLCN4, CLIC5, CLIP4, CLN3, CLTC, CLUL1, CLYBL, CMIP, CMPK1, CNBP, CNIH2, CNOT3, CNTFR, CNTN5, CNTN6, CNTNAP2, CNTNAP4, CNTNAP5, CNTRL, COL11A1, COL25A1, COMMD7, COPG1, COPS3, COPS5, COPS7A, COPS8, COPS9, COQ8A, CORO2B, COX4I1, COX5A, COX6B1, COX7A2, COX7B, COXFA4, CPAP, CPEB4, CPNE8, CPSF7, CPT1A, CPT1C, CPT2, CRAMP1, CRELD1, CRH, CRMP1, CROT, CRTC3, CRYZ, CRYZL1, CSDE1, CTC1, CTDNEP1, CTDSP2, CTPS2, CUBN, CUL3, CUL7, CXCL14, CXXC1, CXXC4, CYB5D1, CYCS, CYGB, CYP1A1, CYRIB, CYTH2, CYTH3, DACT3, DAPK1, DBN1, DDX51, DDX56, DENND11, DENND2A, DENND2B, DENND4B, DFFB, DGCR6, DGKE, DGKG, DGKH, DHODH, DHX34, DHX36, DIP2A, DIPK1A, DKK3, DLD, DLG3, DNAAF1, DNAH7, DNAJB2, DNAJC6, DNAL1, DNASE1, DNM3, DOCK9, DONSON, DOP1B, DPF1, DPF2, DPF3, DPH1, DPH3, DPM2, DPP6, DPP7, DPP8, DPYSL3, DRC3, DRD2, DRP2, DSCAM, DSEL, DSTN, DTD1, DTX4, DUS3L, DUSP18, DUSP4, DUSP8, DVL2, DXO, DYNLT3, DYNLT5, E2F4, ECE1, EDC3, EEF1B2, EEF1D, EFCAB14, EID1, EIF2S1, EIF4A2, EIF4E3, EIF5A2, ELAC1, ELAVL2, ELK1, ELK4, EMC3, EMC7, ENO1, ENOPH1, ENOX2, ENTPD3, EP400, EPB41L4B, EPN2, EPSTI1, ERLEC1, ERN1, ERV3-1, ESD, ESRRG, ESYT2, ESYT3, EWSR1, EXD2, EXD3, EXOC1, EXOC8, EXOSC4, EXT2, EXTL2, FAABTP, FAAP20, FAHD2B, FAM107B, FAM110B, FAM117B, FAM120C, FAM124B, FAM174A, FAM180B, FAM193B, FAM20B, FAM229A, FAM234B, FAM3C, FAM53B, FAM81A, FAU, FBLN7, FBRS, FBXO42, FBXO9, FBXW2, FCHO1, FCSK, FEZ1, FGF12, FGF17, FGF18, FH, FHIP2B, FLCN, FNDC5, FRAS1, FREM1, FREY1, FRMD6, FUCA1, FUNDC1, FYB1, FYN, FZD5, FZR1, G3BP2, GAB1, GAB2, GABRA1, GABRB1, GABRB2, GAD1, GALNT10, GALNT16, GALNT17, GALNTL6, GAPDH, GARRE1, GATM, GBE1, GCH1, GCLM, GCSH, GDE1, GDI2, GDPGP1, GET4, GFM1, GFOD1, GFRA2, GGA1, GGCX, GGH, GHITM, GIGYF1, GJD2, GLCCI1, GLI2, GLMN, GLO1, GLRA3, GLRB, GLRX, GLS2, GLUL, GNAI2, GNB3, GNB4, GNG11, GNL1, GNL3L, GNS, GOLGA7B, GOLIM4, GOLT1B, GOT1, GOT2, GPAT3, GPATCH2, GPCPD1, GPR108, GPR162, GPR179, GPR22, GPR37, GPR6, GPR88, GPRIN1, GPS2, GPX4, GRB10, GRB2, GRIA3, GRIK1, GRIN2A, GRIP1, GRIP2, GRWD1, GSDME, GSR, GTF2H1, GTF2I, GTF3A, GULP1, GYPE, H2BC18, H4C2, HAPLN1, HAPLN2, HCN1, HDAC1, HDAC4, HDAC9, HEATR6, HECA, HEMK1, HERC4, HEXB, HEY2, HGF, HIBCH, HID1, HIGD1A, HINFP, HINT1, HINT2, HIP1, HMCN1, HMGB3, HMOX2, HP1BP3, HS3ST1, HSD17B12, HSD17B8, HSPA5, HSPA6, HSPA8, HSPB8, HTR1A, HTR4, HTRA1, HYAL2, HYDIN, ICA1, IDH3A, IFI27L1, IFI6, IFIH1, IFNAR1, IFT140, IGBP1, IGF1, IGFL4, IGSF10, IGSF9B, IKZF2, IL6ST, IMMT, INA, ING3, INO80D, INSYN2B, IQCJ, IQGAP1, IQSEC2, IQUB, IRF3, ISG20, IST1, ITGA2, ITGAV, ITM2B, ITPR1, ITPR2, JADE3, JAG1, JAGN1, JAKMIP3, JARID2, JMJD7-PLA2G4B, JPH4, JUN, JUND, KANK4, KAT14, KAT6A, KAT7, KATNIP, KCNA3, KCNAB1, KCNB1, KCNC4, KCNIP3, KCNMB2, KCNS2, KCTD8, KDM2A, KDM4B, KDM5C, KDM6A, KIAA0232, KIAA0825, KIF14, KIF21B, KIF3B, KIFBP, KIRREL1, KIRREL3, KITLG, KIZ, KLHDC4, KLHL20, KLHL21, KLHL25, KLHL5, KLHL8, KMT2A, KMT2C, KMT2E, KRAS, KSR1, KSR2, LAMP5, LAMTOR2, LAMTOR3, LANCL1, LAPTM4B, LDHA, LDHB, LENG8, LGALS8, LGI2, LIAT1, LIG1, LIPJ, LIX1, LLGL1, LMAN2L, LMBRD2, LMOD3, LNP1, LPGAT1, LRP10, LRRC14, LRRC37B, LRRC39, LRRIQ1, LRSAM1, LRWD1, LTBP3, LYPLAL1, MAGED1, MAGED2, MAGEF1, MAGT1, MAML1, MAML2, MAP1B, MAP3K3, MAP3K9, MAP4K3, MAP4K4, MAP7, MAPK3, MAPK8IP2, MAPKBP1, MARCHF11, MARCHF2, MARCHF3, MARK3, MAST1, MAVS, MBD5, MBTPS2, MCC, MCF2L2, MCTP1, MCUR1, MDC1, MDH1, MED1, MED13L, MED15, MED19, MED21, MED22, MED25, MERTK, MGRN1, MGST1, MICAL3, MICOS13, MIDEAS, MINDY2, MKKS, MKNK2, MLF1, MLXIP, MLXIPL, MME, MOAP1, MOB1B, MOB3C, MOCS1, MORC2, MOSPD1, MOSPD2, MOV10, MPC1, MPHOSPH8, MPP1, MRPL27, MRPL3, MRPL51, MRPL54, MRPS11, MRPS7, MRTFA, MSI1, MTARC1, MTCL2, MTF1, MTMR11, MTMR6, MTSS1, MTSS2, MXD1, MXD4, MXI1, MYL12B, MYL5, MYO7A, MYO9B, MYT1L, MZT2B, N4BP1, N4BP2L1, NAA10, NAGK, NAMPT, NAP1L5, NAPB, NAPG, NARS1, NAV1, NBPF1, NBPF3, NCALD, NCDN, NCKAP5L, NCKIPSD, NCOA5, NCOA6, NDFIP1, NDRG2, NDUFA5, NDUFA6, NDUFA7, NDUFAB1, NDUFB1, NDUFB2, NDUFB3, NDUFB9, NDUFC2-KCTD14, NDUFS3, NDUFS5, NDUFS6, NDUFS7, NECAB1, NECAB2, NECAP2, NEDD4, NEFH, NEFL, NEK6, NELFCD, NETO1, NFATC2IP, NFATC3, NFKB2, NGF, NHSL3, NIP7, NIPAL4, NMBR, NMNAT1, NNMT, NNT, NOL4L, NOP2, NOTCH2, NPAS2, NPEPPS, NPHP1, NPRL3, NPTX2, NPY5R, NR6A1, NRIP3, NRXN2, NSD3, NSG1, NSUN6, NTAN1, NTAQ1, NTRK2, NUAK2, NUBP1, NUDT16, NUMBL, NUP88, NXN, NXPH2, OAT, ODAD3, OGG1, ONECUT2, OPCML, OSTM1, OTUD4, OXA1L, OXCT1, OXGR1, OXTR, P2RX7, P3H2, P4HA2, P4HA3, PACS1, PAFAH1B1, PAFAH1B2, PAK5, PAN2, PANK2, PAQR9, PARM1, PARP4, PARP6, PCDH8, PCDHAC2, PCED1A, PCID2, PCIF1, PCMT1, PCMTD1, PCP4, PCP4L1, PCSK1N, PCSK2, PDCD5, PDCL3, PDE10A, PDE2A, PDE7B, PDGFC, PDHA1, PDLIM7, PDS5A, PDZD4, PDZD8, PDZRN3, PEA15, PEBP1, PELP1, PEPD, PER1, PER2, PEX7, PFDN1, PFDN4, PFKFB4, PFKP, PGM5, PHACTR4, PHC3, PHF1, PHF12, PHF19, PHF21A, PHLDA1, PHOSPHO1, PIDD1, PIGC, PIN1, PIP4P1, PITPNA, PITPNB, PJA2, PKM, PKNOX1, PKP2, PLA2G7, PLAA, PLCE1, PLCG1, PLCXD2, PLCXD3, PLOD1, PLOD3, PLPPR5, PLTP, PLXNA1, PLXNA3, PLXNB2, PNISR, PNPLA6, PNPLA8, POFUT4, POGZ, POLDIP3, POLE, POLQ, POLR1F, POLR2E, POLR2K, PPARGC1A, PPFIBP1, PPIA, PPME1, PPP1R3E, PPP1R7, PPP2CA, PPP2CB, PPP3CA, PPP6R1, PPT1, PPTC7, PRDM11, PRDM8, PRDX2, PRDX5, PREPL, PRKAR1A, PRKCSH, PRLHR, PRMT3, PROCA1, PRPF40B, PRR14, PRRG3, PRSS12, PSAP, PSD, PSMA4, PSMB4, PSMB7, PSMC2, PSMC3IP, PSMD2, PSMD6, PSMD7, PSMD8, PTCHD1, PTDSS2, PTHLH, PTMS, PTOV1, PTP4A1, PTPN11, PTPN23, PTPRB, PTPRF, PTPRG, PTPRM, PTPRU, PUS1, PVALB, PWP2, PXDNL, QTRT2, R3HDM2, RAB15, RAB1A, RAB22A, RAB33A, RAB3A, RAB3IP, RAB5A, RABL2A, RABL3, RAD52, RAI1, RAI2, RANBP6, RAP1GDS1, RAPGEF3, RASA3, RASD2, RASSF8, RBM10, RBM12, RBM14, RBM33, RC3H1, RCAN2, RDH11, REC8, REEP5, REEP6, RELCH, RERE, RFX7, RGPD6, RGS12, RGS4, RGS7BP, RIBC1, RNASEH2C, RND3, RNF111, RNF128, RNF130, RNF144B, RNF17, RNPEPL1, ROBO2, ROCK1, RPL13, RPN2, RPP40, RPRD2, RPUSD4, RSAD1, RSKR, RSL24D1, RSPO3, RSRP1, RTKN2, RTN3, RTN4, RUBCN, RUSC2, RWDD1, RWDD2A, SAFB2, SANBR, SAR1B, SATL1, SCARB1, SCG2, SCG3, SCG5, SCHIP1, SCML1, SCML4, SCN1A, SCN1B, SCN3B, SCN8A, SCP2, SCPEP1, SCRIB, SDHB, SDHD, SEC31B, SEC62, SEL1L, SELENOF, SELENOK, SELENOO, SELENOT, SEMA4A, SEMA4F, SEMA5A, SEMA5B, SEMA6C, SEMA7A, SERINC1, SEZ6L2, SF3A3, SF3B5, SFI1, SFMBT2, SFRP2, SGCZ, SGPL1, SGSM1, SGSM2, SGTA, SGTB, SH2B3, SH3KBP1, SH3RF3, SHCBP1, SHKBP1, SHPRH, SIAE, SIK2, SIMC1, SIRPA, SIRT2, SKIC8, SLC16A14, SLC16A6, SLC16A7, SLC1A1, SLC1A4, SLC24A2, SLC25A12, SLC25A16, SLC25A24, SLC25A3, SLC25A33, SLC25A38, SLC25A42, SLC25A44, SLC25A5, SLC26A11, SLC27A1, SLC2A13, SLC32A1, SLC35A3, SLC35B1, SLC35D4, SLC35F1, SLC38A1, SLC4A10, SLC4A4, SLC4A5, SLC4A8, SLC6A15, SLC7A11, SLC7A14, SLC7A2, SLCO1A2, SLIT1, SLIT2, SMAD1, SMAD5, SMARCC1, SMARCD3, SMC5, SMDT1, SMG5, SMIM20, SMIM26, SMPD4, SMS, SMTN, SMYD5, SNAP25, SNAPC5, SNRK, SNU13, SNX32, SORBS1, SORBS2, SOS1, SP1, SP5, SPAG17, SPAG5, SPATA24, SPATS2L, SPCS1, SPECC1, SPEN, SPICE1, SPIDR, SPINDOC, SPRING1, SPRTN, SPRYD4, SRBD1, SRCIN1, SRF, SRGAP3, SRPK2, SRPRB, SRSF3, SSR3, SST, ST3GAL5, ST6GALNAC5, ST8SIA4, STAC, STARD10, STAT2, STIM2, STK35, STMN2, STMN3, STMN4, STRAP, STS, STX4, STXBP4, STYXL1, SUCLA2, SUFU, SUPT20H, SUSD4, SV2A, SYAP1, SYN3, SYNE2, SYNPO, SYT1, SYT17, SYT2, SYT4, SYVN1, TAB2, TACO1, TACR3, TAF9, TAX1BP1, TBC1D2, TBC1D2B, TBC1D8B, TBCD, TBKBP1, TCEA2, TCEAL6, TCEANC, TCF7L1, TCTN2, TCTN3, TECR, TERF2IP, TET3, TFAP2E, TFE3, TGIF1, THBS4, THOP1, THTPA, TIGD4, TIMCC, TIMM17A, TIMP2, TIMP3, TLE1, TLE6, TM2D2, TM9SF2, TMEM14C, TMEM167A, TMEM201, TMEM214, TMEM215, TMEM217, TMEM220, TMEM39A, TMEM44, TMOD2, TMSB4X, TMTC4, TOMM20, TOMM7, TOMM70, TOP6BL, TOPORS, TP53I11, TP53I3, TP53INP1, TPBG, TPH2, TPI1, TRAF5, TRAPPC11, TRERF1, TRHDE, TRIB1, TRIM14, TRIM21, TRIM23, TRIM25, TRIM26, TRIM27, TRIM74, TRIOBP, TRMT9B, TRPM7, TRRAP, TRUB1, TSC22D4, TSHR, TSPAN14, TSPAN17, TSPAN31, TSPOAP1, TSTD1, TTBK1, TTC31, TTC39B, TTLL4, TTLL5, TTLL9, TUBGCP6, TULP3, TUT4, TXN, TXNIP, TXNL4A, TYK2, TYRO3, U2AF2, UBALD2, UBB, UBN2, UBR5, UCK2, UEVLD, UGGT2, UGT3A2, UNC119, UNC50, UNC5A, UQCRC1, UQCRFS1, UQCRQ, UROS, USP13, USP36, USP42, USP49, USP54, USP6NL, UTP20, VARS2, VAV3, VCPIP1, VDAC1, VDAC2, VDAC3, VPS11, VPS35, VPS37B, VPS41, VPS50, VPS52, VWA3A, VWC2, VWC2L, WASF2, WDFY2, WDR12, WDR13, WDR35, WDR5, WDR59, WDR73, WHRN, WNK1, WNT16, WNT2B, WWP1, XPOT, XRN1, YEATS2, YIF1A, YJEFN3, YLPM1, YWHAB, YWHAZ, YY1AP1, ZBED4, ZBTB49, ZBTB8B, ZC2HC1A, ZC3H14, ZC3H18, ZCCHC2, ZDHHC14, ZDHHC18, ZDHHC4, ZFAND3, ZFHX2, ZMYM3, ZMYND8, ZNF202, ZNF232, ZNF253, ZNF286A, ZNF318, ZNF324B, ZNF335, ZNF346, ZNF347, ZNF385D, ZNF395, ZNF410, ZNF432, ZNF449, ZNF471, ZNF483, ZNF502, ZNF519, ZNF549, ZNF551, ZNF558, ZNF580, ZNF592, ZNF609, ZNF638, ZNF649, ZNF675, ZNF70, ZNF704, ZNF726, ZNF746, ZNF763, ZNF83, ZNRF2, ZSCAN26, ZSWIM1, ZSWIM8

Column: 41588_2024_1653_MOESM5_ESM.xlsx-21-Symbols
Genes (1041): AAGAB, AAMDC, ABCA1, ABCD4, ABCG2, ABHD10, ABHD13, ACAA1, ACAP2, ACE, ACLY, ACOT12, ACSL1, ACSL6, ACSS1, ACTG1, ADAM12, ADAMTS10, ADAMTSL2, ADARB2, ADCY2, ADGRV1, ADIPOR2, AFF1, AHR, AK3, AKAP13, ALDH1L2, ALDH2, ALDOA, ALDOC, ALG5, AMER2, ANAPC16, ANK2, ANKRD12, ANKRD13D, ANKRD18B, ANKRD2, ANKRD26, ANLN, ANOS1, AOAH, AP2B1, AP2M1, AP2S1, AP3S1, AP4E1, APLP2, APOD, AQP4, AREL1, ARGLU1, ARHGAP21, ARHGAP23, ARHGEF10, ARHGEF28, ARHGEF3, ARHGEF4, ARID4A, ARID5B, ARIH2, ARL17A, ARL6IP1, ARL8B, ARMC5, ARNT2, ARPC2, ARRB2, ASAP1, ASB1, ASB3, ASCC1, ASH1L, ASH2L, ASNS, ASTN2, ATAD1, ATAD2B, ATG4B, ATM, ATP13A2, ATP1A3, ATP1B1, ATP1B2, ATP2B4, ATP5F1B, ATP5MC1, ATP5PF, ATP5PO, ATP6AP1, ATP6V0D1, ATP6V0E2, ATP6V1A, ATP6V1E1, B3GALNT1, BACE1, BACH1, BAG2, BAHCC1, BARD1, BAZ2B, BBS1, BCAT1, BCL6, BEST1, BEX1, BEX3, BFSP1, BIN1, BLOC1S6, BLTP3A, BMPR1A, BOLA3, BPTF, BRAT1, BRD10, BTBD7, BTF3L4, BZW2, C11orf65, C2CD2, C3orf52, C3orf80, C7orf57, CA12, CA8, CAB39, CACNA1G, CACNB1, CACUL1, CADM1, CADM2, CADM3, CALB1, CALCOCO2, CALD1, CANX, CAPN7, CASK, CASKIN2, CCDC106, CCDC136, CCDC138, CCDC152, CCDC18, CCDC22, CCDC30, CCDC34, CCDC51, CCKAR, CCNA2, CCNL2, CCP110, CD109, CD276, CDC16, CDC42SE2, CDK10, CDK12, CDK18, CDK5RAP2, CDO1, CDR2, CDS1, CEACAM19, CENPC, CEP112, CEP152, CEP290, CEP295, CEP41, CEP89, CEP95, CERCAM, CFAP161, CFAP251, CFAP43, CFAP44, CFAP53, CFAP54, CFLAR, CHCHD2, CHD2, CHD7, CHORDC1, CHRM3, CHST6, CLEC16A, CLIC4, CLK1, CLMN, CLN3, CLN5, CLPTM1, CLTC, CMYA5, CNGB1, CNOT3, CNOT4, CNTRL, COL11A1, COL19A1, COL24A1, COL2A1, COL4A2, COMMD8, COPG1, COQ8B, CORT, COX20, COX5B, COX6B1, CPAP, CPED1, CPT1C, CRB1, CREB5, CREG2, CRELD1, CRKL, CRY2, CRYAB, CRYBG3, CSPP1, CTBP2, CTNNA3, CXXC1, CYCS, DALRD3, DAZAP1, DCAKD, DCLK2, DDAH1, DDIT4, DDX20, DENND2B, DENND4C, DEPP1, DIP2A, DISP1, DISP2, DKK2, DKK3, DLG1, DLG3, DLK2, DNA2, DNAJB2, DNAJB6, DNAJC14, DNAJC2, DOCK10, DOCK5, DOCK9, DOT1L, DPP6, DPYD, DPYSL2, DRC5, DRD5, DSCC1, DST, DSTN, DTNA, DTNB, DYNC1LI1, DYNLL1, DYNLT3, DZIP1L, ECE1, ECH1, EDARADD, EEF1D, EFHD1, EIF4A2, ELF1, ELK4, ELMO1, ELMOD1, EME1, ENGASE, ENTREP1, EPB41L4A, EPCAM, EPDR1, EPHB6, EPN2, ERG28, ERLEC1, ERV3-1, ESF1, EXOC2, EZH2, FAAP20, FAM107A, FAM193A, FAM234B, FANCL, FARP2, FASTKD2, FAT3, FBXO22, FBXO3, FBXW7, FER, FERMT2, FEZ2, FGF12, FGF17, FGF2, FGFR2, FHOD1, FIGN, FITM2, FKBP2, FLRT2, FMNL2, FNBP1L, FOLH1, FRMD4B, FUCA1, FXR1, FXR2, FYB1, FZD5, G3BP2, GAB1, GABARAP, GABARAPL1, GABBR2, GABPA, GABPB1, GABPB2, GALNT16, GALNT18, GANAB, GAP43, GAPDH, GATD1, GATM, GBA1, GGCX, GHITM, GLRA2, GLRB, GLTP, GLUL, GNG4, GNL1, GOLGA3, GOLGA4, GOT1, GPC6, GPR107, GPR108, GPR162, GPX3, GRAMD1C, GREB1L, GRIN2A, GRIN2B, GRM3, GSDME, GSE1, GSK3A, GSK3B, GTF2B, GTF2E2, GUCY1B1, GULP1, H2AC25, H2AC8, H2BC13, H2BC18, H4C4, H4C9, HACD3, HAP1, HAPLN2, HAUS3, HDAC11, HEATR5A, HEATR6, HELLS, HEMK1, HIBCH, HILPDA, HINT1, HIP1R, HIVEP2, HMBOX1, HMGCS1, HNRNPA2B1, HNRNPC, HNRNPU, HOMER2, HP1BP3, HPDL, HS3ST1, HSBP1, HSPA12A, HSPA13, HSPA2, HSPA5, HSPA8, HYLS1, HYOU1, IDH2, IDH3A, IFI16, IFT122, IFT81, IGF1, IKBKB, IKBKE, IL17RB, ILDR2, INA, ING1, INO80D, INPP5F, INTS13, IQCB1, IQGAP1, IQUB, ISOC1, ITFG1, ITGA1, ITGA2, ITGA6, ITGB8, ITM2A, ITM2C, ITPRID2, ITSN2, JAKMIP2, JAM3, JMJD1C, JUND, KANK1, KANSL3, KAT2B, KAT6B, KAT8, KCNA2, KCNJ2, KDM2A, KDM3A, KHDRBS2, KIAA0319L, KIAA0930, KIF13B, KIF27, KIF6, KIFAP3, KIFBP, KIFC1, KIFC3, KIT, KIZ, KLF15, KLHL28, KLHL36, KMT2C, KMT2E, KRABD2, KRI1, KTN1, LAMTOR3, LBHD1, LCORL, LDHB, LGR5, LHFPL3, LIFR, LIMCH1, LIN7A, LLGL1, LMAN1, LNPK, LOC728392, LPP, LRP1B, LRP2, LRPAP1, LRRC1, LRRC37A3, LRRC37B, LRRIQ1, LSAMP, LTV1, LY6E, M6PR, MACF1, MAGED1, MAGED2, MAGOH, MAP1B, MAP4K3, MAP4K4, MAP4K5, MAP7, MAP7D1, MAPK9, MARCHF1, MARCHF7, MAVS, MBP, MCF2L, MCMDC2, MDH1, MDM2, MED13, METTL1, METTL5, MGA, MGAT1, MGME1, MICAL3, MID1, MID1IP1, MIDEAS, MIEF1, MIPOL1, MNS1, MOAP1, MORC3, MPV17L2, MRM3, MRO, MRPL36, MSANTD2, MSH6, MSI2, MT2A, MTFMT, MTMR1, MTMR9, MYH7B, MYL12B, MYO16, MYO5B, MYO9B, N4BP2, N4BP2L2, NAA10, NAA16, NABP1, NABP2, NAPB, NASP, NBEA, NCKAP5, NCOR1, NCR3LG1, NDRG1, NDRG2, NDRG4, NDUFAB1, NEDD4, NEFH, NEFM, NEK5, NELL1, NEMF, NET1, NFATC3, NFIA, NFIL3, NFYA, NIPBL, NMBR, NME1, NME9, NMNAT2, NOS1, NOTCH2, NPEPPS, NPHP1, NPRL2, NR2C1, NR2E1, NR3C2, NRCAM, NRM, NRSN2, NRXN3, NSD3, NSRP1, NTM, NTS, NUFIP2, NXF1, NXPH1, NXT1, NYNRIN, ODAD4, OFD1, OGA, OGT, OPCML, OPN3, P2RX7, P3H2, PACSIN1, PADI2, PAFAH1B1, PAFAH1B2, PAIP2, PALLD, PALM2AKAP2, PAM, PAPOLA, PARPBP, PCDH11X, PCDH9, PCDHAC2, PCF11, PCID2, PCM1, PCP4, PCP4L1, PCSK4, PCSK6, PCYOX1L, PDCL3, PDE6B, PDS5A, PDZD2, PDZD4, PEBP1, PELI1, PET117, PEX5L, PFAS, PFN2, PGAM1, PHF2, PHF20L1, PHF3, PHLDB1, PIAS4, PIBF1, PIEZO2, PIGT, PIN1, PIP5KL1, PJA2, PKIG, PLCE1, PLD3, PLEKHA1, PLEKHG3, PLEKHM2, PLK2, PLPPR4, PMS2, PNISR, PNPLA6, PNPT1, POLE, POLE2, POLN, PON2, POU2F2, PPFIA4, PPFIBP1, PPIC, PPM1D, PPME1, PPP2R1A, PPP2R1B, PRELID3A, PREPL, PRIM1, PRKD1, PRPF39, PRRT3, PSMB3, PSMD12, PSMD3, PSME4, PTBP1, PTGES3, PTPN13, PTPRE, PTPRK, PXMP2, QPCTL, QSER1, RAB11B, RAB13, RAB1A, RAB24, RAB3A, RAB3C, RAB6A, RAB7A, RABEPK, RAD51AP1, RAD52, RALGAPA1, RANBP2, RAP1GDS1, RAPGEF3, RAPGEF5, RASGEF1B, RASGEF1C, RASGRP3, RASSF1, RBBP6, RBM15, RBM26, RBM28, RBM6, RBMS1, REEP1, REEP5, RESF1, REV3L, RFX1, RFX2, RGPD5, RGPD6, RGPD8, RGS3, RHOBTB1, RHOJ, RHOU, RHOV, RNASEH2C, RNF121, RNF144A, RNF169, RNF180, RNF216, RNF26, ROBO1, ROBO2, ROCK1, RPAP2, RPL15, RPL5, RPL7L1, RPLP0, RPS6KB1, RSKR, RTCA, RTN1, RTN3, RUFY2, SAFB2, SAMD4B, SARAF, SATL1, SCAMP1, SCG2, SCG3, SCIN, SDCBP, SDCCAG8, SEC11C, SEMA3E, SENP8, SEPTIN10, SERINC3, SERPINB6, SERTAD3, SETD2, SETX, SF3B4, SFMBT2, SFRP1, SFSWAP, SFT2D2, SGK1, SH3BGRL3, SHISA5, SHKBP1, SHPRH, SHROOM1, SIAE, SIRT2, SKI, SLC12A1, SLC1A2, SLC1A3, SLC23A2, SLC24A2, SLC24A3, SLC25A17, SLC25A3, SLC25A40, SLC25A44, SLC25A5, SLC27A4, SLC2A1, SLC2A6, SLC35B4, SLC35D3, SLC38A10, SLC38A2, SLC44A1, SLC46A3, SLC4A10, SLC4A5, SLC5A3, SLC6A1, SLC7A11, SLC9A1, SLC9A9, SLC9C1, SLCO1A2, SLITRK5, SMAD1, SMARCC1, SMC4, SMC5, SMC6, SMG9, SMIM10L1, SMPD1, SMPD2, SMPD4, SMTN, SNAP23, SNRNP48, SOAT1, SOD1, SOX5, SPAG17, SPATA13, SPATA6L, SPICE1, SPIDR, SPOCK1, SPP1, SPPL3, SPRTN, SPRY4, SRA1, SRPK1, SRPRA, SRRM1, SRSF6, SSR2, SST, SSTR2, ST18, ST3GAL1, STAG2, STAT2, STK10, STOM, STRAP, STRBP, STS, STUM, STXBP1, STYXL1, SUN2, SUPT20H, SV2A, SVEP1, SWT1, SYNDIG1, SYNE2, SYNGR3, SYNJ2, SYNPO2, SYNPR, SYT13, SYT4, TACR1, TAF3, TBC1D31, TCF12, TCHP, TEAD1, TENT4A, TESK2, TEX10, TF, TFEB, TGFB3, TGFBR3, TGS1, THUMPD3, THY1, TIAL1, TIGD4, TIPIN, TJP2, TLNRD1, TM9SF3, TMCC2, TMEM11, TMEM123, TMEM126B, TMEM130, TMEM144, TMEM165, TMEM178B, TMEM256, TMEM44, TMEM52, TMEM63A, TMEM86A, TMPRSS7, TMSB4X, TMTC2, TOB2, TOM1L1, TOMM20, TOPORS, TOX4, TP53BP2, TP53I11, TP53INP1, TPM2, TRA2A, TRA2B, TRHDE, TRIM47, TRIM66, TRMT44, TRPM7, TRPM8, TRPS1, TRPT1, TRUB1, TSHZ1, TSPAN14, TSPAN17, TSPYL2, TSTD3P, TTLL1, TTLL4, TTLL7, TUBA1B, TUBA4A, TUG1, TUT4, TUT7, TXLNG, TXN, TYW5, UACA, UBB, UBE2G2, UBE2Q2, UBL7, UBR1, UBR2, UCP2, UFD1, UHMK1, UNK, UPF2, URI1, USP31, USP47, USP53, USP54, UTS2B, VANGL2, VARS2, VAT1L, VGLL4, VPS13C, VPS33A, VPS35, VPS37B, VRK2, VSNL1, VWA5B2, WDR46, WDR7, WDR73, WHRN, WIPF1, WSCD1, XKR7, XRCC6, XRN1, XRRA1, YAE1, YIPF6, YPEL3, YTHDC1, YWHAB, YWHAH, ZBED4, ZBED8, ZBTB1, ZBTB16, ZBTB20, ZBTB33, ZC3H10, ZCCHC2, ZCCHC4, ZDHHC14, ZDHHC3, ZEB1, ZFC3H1, ZFP36L2, ZFYVE16, ZFYVE28, ZMYM5, ZNF141, ZNF148, ZNF189, ZNF2, ZNF202, ZNF212, ZNF280D, ZNF281, ZNF304, ZNF397, ZNF445, ZNF471, ZNF484, ZNF493, ZNF554, ZNF559, ZNF57, ZNF595, ZNF638, ZNF665, ZNF669, ZNF680, ZNF697, ZNF704, ZNF761, ZNF765, ZNF782, ZNF800, ZNF83, ZNF91, ZZZ3
